Paper: PMC4653619 (part 4 of 6)
Source: Rummagene, which extracts columns of genes from supplementary tables. Genes are given as human symbols even where the study used another organism, and not in the table's order.

Column: srep16882-s3.xls-Fig3_Yers-Salm-id
Caption: Supplementary Table S4
Genes (1651): YIPF2, FMO4, CD109, VILL, BRMS1L, TRMT44, PTCHD4, TAF1A, BRD1, ZNF146, COPE, HLA-G, TMEM131, TWF2, PRR14L, TES, RALY, DRAM2, ZBTB8A, FBP1, ZNF696, DAZAP2, VCPKMT, SAP30BP, NOXA1, BBS2, MPHOSPH10, RAD54L2, SEPTIN9, TTC23, PARP10, NANS, HSD17B11, CLDN15, RPF1, CNTNAP1, SLC35E4, CLK2, FBXL12, ZNF223, S100A1, METTL25B, POMP, DSTN, MAP3K9, CPSF4, ANKS1A, POC1B-GALNT4, COG1, ANKZF1, B3GAT2, SSR4, TLR8, ACOT13, CNEP1R1, ZNF763, KIF1C, ZNF333, FBXO10, HEATR4, MCTS1, CTC1, ZNF776, BTBD1, ENOSF1, TSSK6, AASDH, PPP1R37, APLF, WDR86, SERINC4, YIPF1, MESP1, RFX1, KLHL27, ABCA10, CYB5R2, NDUFA11, HACE1, METTL13, IGF1R, KIR2DL4, VPS25, EZH1, ZNF627, ZNF805, ALG12, ERGIC1, CCDC146, CEP192, CENPC, ALDOC, PARP8, CACNB3, SCRN3, CRELD2, SYDE1, HEATR1, PIGO, ATP5PD, METAP2, OCRL, VAC14, SERF2, CDC42EP3, NIM1K, TBPL1, ZNF236, COX10, CALML4, ARHGAP19, PGM2, SLC25A46, TMEM181, ASTL, ATPSCKMT, TSC1, TMEM144, TRADD, DDX60, BSG, SAMD10, GRIN2D, CDK5R1, WBP11, LAMTOR2, EAPP, IL18, HMGXB4, VTI1B, PAM, NCK1, SIN3A, KHDRBS3, DNAAF9, DEXI, PPIB, MPPE1, CALHM6, TRIT1, TP53BP1, SAP30, TOMM70, CAPNS1, MRPL52, SAXO4, ACBD5, YWHAQ, SLC26A9, DOK2, PBXIP1, CDC42SE2, NIPAL3, RBM43, RASAL1, ARHGEF9, TMCO6, GADD45B, INPP5B, KCTD15, PPFIA2, TSSC4, RNF207, RNASEH2C, CEBPZ, SLC25A11, SMURF2, ARHGDIB, POLR2F, MFF, RPL10L, ZNF668, RBBP9, CD1C, STARD13, DOP1B, CORO7, DNAJC16, MIA2, DNAJC27, ELOVL3, CNPY2, FAM20B, FAM3A, PRR13, WDR44, ERGIC2, MITD1, HSDL2, SAP130, ABCA3, MSN, VBP1, HSPA8, IL7, SFPQ, HSPA4, SLC38A6, ISY1, TIMM23B, ZFYVE26, KIAA0319L, LARP4B, CWF19L2, ATP11C, QRICH1, LYRM2, PSTPIP1, KRT10, OTOF, DEDD, HLA-E, TEX30, PC, NFE2L3, RASGRP3, GALE, SNAPC3, FBXO48, VPS11, IL27, PLEKHF1, SMCO4, KRIT1, PRDM4, FXYD5, SLFN12, ACSM4, TMEM260, BAG5, RADX, MANF, PLEKHA5, SHISA5, IFI44L, TSPO, DLGAP3, EIF3J, PTBP1, C5orf22, CCDC112, PTGS1, ABCG2, RBM15, RHOA, MRPS24, EIF4EBP3, LRRC58, RALGAPA2, CNTRL, CARD19, DCAKD, PTPN14, NMNAT2, BRAP, ZBTB11, PLA2G4C, ZSCAN32, C4orf36, SCIMP, CDIP1, ZZZ3, ARHGEF10L, SIGLEC10, KYAT3, MT1F, FGFRL1, DAB2, FBXO44, LTV1, INTS6L, KCNJ10, RETSAT, JAK2, CNTROB, COQ7, IFT70B, RRM2B, PLEKHH3, HSP90AA1, RDH10, MARCHF5, DHX30, ITGA6, SNX2, BEX3, NMD3, FAT2, LRRC8D, RELL2, DCUN1D4, CNP, SPRN, RNPEP, CEP19, SPAG1, SMG8, ZNF217, DENND10, TMEM237, POFUT1, MCM3AP, ARMC7, HSCB, GAPVD1, CTNNAL1, CSAD, TNFSF14, PPP1R21, KCNJ6, DAPP1, CARD8, EIF4G1, LST1, DYNLRB1, NSA2, ZMYND10, ZNF575, C2CD3, CARD11, CHTF8, NENF, FASTKD1, OSBP, DFFA, LPIN3, EBF4, ADAR, ZNF124, NFYB, GSN, ZNF490, ADAMTS13, CD300LB, NXT2, DBT, EIF2AK2, COL16A1, SMARCC2, NEK9, AP5M1, IFI6, LYRM9, DCTN3, TXNL4B, NHERF1, ZNF397, DRAP1, RBM42, CBFA2T2, SLC35D2, LIPG, BCL2L11, ST13, NUDT3, SPN, KDM4A, DNAJC5B, MLXIP, KAT6A, TRMT5, KCNQ3, RDH5, LRRC59, PRKAR2A, EMC7, SPP1, ZNF524, SP3, POPDC2, CD151, ODF2L, ADAMDEC1, ZNF45, ADORA2B, ZNHIT1, ZFYVE28, CGNL1, LTA4H, SPIN3, MAGI3, ASIC3, TMEM128, VSIG10L, FAS, MLF1, MX2, NAT14, MAST4, DIPK1A, LSP1, GLRA1, TMEM170B, UQCRC2, CD1E, RETREG3, FBH1, NUDT16L1, TMPRSS13, ACVR1, DNAI3, DHCR24, ZSCAN22, ACP5, ZDHHC9, PRKAB2, IBA57, HDGF, ZSWIM3, RAB12, ADO, SLC35F5, ZBTB48, BRCA2, PTRHD1, NDUFB6, FAM120A, KCNK6, SENP7, SLC8A1, LMNTD2, TMEM121B, TIMM17A, GOPC, RYR3, LONRF3, DCUN1D5, DNAJA1, ADAM19, ATP6V1F, ZG16B, HSH2D, ALS2, CLN3, IGFBP7, KCNJ11, CEPT1, SNTB2, TNK2, RASSF4, MTCL3, TRMT13, NCR3LG1, ZNF182, VEZF1, FGD3, BCAP31, ARAF, F11R, ADSS1, STT3B, GZMB, ALMS1, ACSS2, INKA2, TTC5, ABHD3, TSPYL1, ABCD3, UBA3, METTL14, ADAM12, DNAJC7, PTP4A2, GOLGA4, FEM1B, CD47, ATP5MG, BRICD5, IGFLR1, TTC31, A2M, OPN1SW, CLEC10A, UQCRFS1, PPARGC1B, AGPAT1, GBA1, ZNF200, ANXA2, PRKAB1, OXLD1, SSH1, SLC6A16, RBM22, SNF8, LAMC2, STRBP, PBLD, SLC25A33, GON7, ENO4, NUB1, HFE, MAPK13, ZNF491, FKTN, SEC24B, TSR1, NDUFA3, INSYN2A, ABHD17C, PAIP2B, ATP6V0A1, SMN1, IFNAR2, TATDN3, UBE2V2, ARHGDIA, HPSE, ARMH1, COPS8, SWAP70, KCTD1, ADAM23, SPATA2, FBXL18, XPNPEP2, SEPTIN6, CTHRC1, RUFY3, BRI3, CASP3, SMAD1, YEATS2, SPRY2, TMEM70, PROSER3, ANKRD13A, HLA-DOA, NAPRT, RILPL1, SLC26A4, CHMP4B, CUL9, PPFIA4, PLAC8, ATP5MK, ARSA, DDB1, RNASEH1, HARS2, MTFR1, CDK11A, PIP5K1B, ZBTB5, PM20D2, ZNF20, ZFP36L2, PDPK1, TUSC2, DCLRE1B, NEGR1, FAM120AOS, TTC17, INTS14, ARPC4, SETDB1, ACE, USP40, TRIM44, ZNF784, DUSP11, FAIM2, COASY, NR2F6, POLR2J, CCDC40, CLDND2, ZC3H15, SIGLEC1, BAG1, UAP1, SMARCA5, KLHL11, DENR, ACOT11, UFSP2, PML, MRPL50, REEP5, TSNARE1, KIF27, BASP1, MAPKAPK3, ZKSCAN2, C3orf80, PTDSS2, PHF11, NDUFS5, S100A6, NME8, KTI12, PPP2R3C, ANXA7, HIBADH, NUP62, IFITM1, RABGGTB, FOXJ2, RXRA, CCDC183, CYB561D2, ZNF768, ALDH3A2, JAM2, NHLRC2, MRTFA, NAT9, NRSN2, UNC5C, KCTD9, ARHGEF6, DDI2, SDHAF4, ZDHHC13, MGAT4B, TMEM208, PRICKLE3, SMG1, CMTM8, MINDY4, LRRC37B, SUPT20H, ZFX, DNAH14, RND1, CFAP251, TOMM7, NUAK2, FASTKD2, MAGED1, POGZ, ZNF350, WFDC2, ALG14, TSLIG3B, CD276, SMDT1, CEMIP2, HERPUD1, ADD3, APAF1, CCND2, RUNX2, DYRK2, M6PR, GRAMD2B, IGF2BP1, TMEM63A, CCDC142, COL5A3, SLC39A7, TRIM66, PDK4, IRF6, ITGAM, SLC66A2, ZNF484, TRPM7, RPL41, NMI, WDR7, CXCL9, GBP3, TFIP11, SMYD4, NDST2, KIF26A, GTSF1, SLC4A11, SCAPER, BORCS6, RARS1, ZNF566, ESYT1, MICB, LRIG2, ARHGEF1, GRK4, KRABD2, IFIT3, TTC9C, FUT4, ACTN4, CD101, SIAH2, GRB2, DAGLA, DYNLT2B, TMEM52B, RTKN2, IFT22, SLC12A2, RANBP10, FHOD1, SLC7A1, ZSCAN9, CCDC159, NUP188, CNIH3, TAP1, AKAP7, USP54, RAB4A, LRRC41, SLC75A1, CSNK2B, SF3B1, EIF4G3, BBLN, ANXA3, PLEKHB2, PPFIA3, RANGRF, CPEB3, ZBTB49, PRPSAP2, SLC16A13, ZNF502, PARVG, JRKL, NFATC2IP, MAPK1IP1L, FLOT1, PDIA6, C2orf68, ROM1, EVL, ALKBH7, CAPRIN2, VPS54, HERC5, CDK12, ZNF772, WNK1, IER3IP1, ARAP2, CLK4, DTX3L, DNAI4, STBD1, ZBTB25, OSBPL10, B3GNT5, PODXL, ZNF19, TMEM258, TTF1, COX8A, FBXO45, ZNF563, CENPT, GRPEL2, PTPRU, BATF2, PAQR5, LDLRAD3, RNF31, MPEG1, CHKA, MARCHF1, CD99L2, KLHL12, RAB11FIP4, MTIF2, OSGIN1, L3MBTL3, OTOA, LYNX1, ZBTB2, ZNF442, MDK, HADHA, ABCC2, UBA52, BCL2L14, RNPC3, PPP1R13L, DCBLD1, EXOSC3, PGF, NSD3, ABL1, SLC7A7, ANKRD44, BBX, AKR7A3, MTFR1L, STAT2, ALDH4A1, CCDC50, STAT5B, SYNJ2, FLVCR1, MARCHF2, NKRF, ADIPOR2, VEZT, LZTFL1, MCC, WDR43, DENND1A, XAF1, CRK, TRAF3IP3, IBSP, CALU, MAML1, HTRA2, TGFB1, SCAMP3, MCRIP2, STUM, KREMEN2, ZNF503, DIABLO, SLC18A2, PCDHGB7, SON, NHERF2, LARP1B, MYDGF, RRAGD, BRF2, ZCCHC8, ILKAP, RUNDC3A, HPGDS, SELENOW, ATG101, VPS26C, WDR97, CMPK2, S1PR4, WWTR1, PARP14, PSPN, IGBP1, NBPF3, DDX3X, INTS13, GPR65, PARP12, TBCC, CMTM3, CDC123, CDC73, TAFA3, PACSIN2, SGTA, EPN1, MR1, USP28, ATP6AP2, THOP1, ZNF611, ALDH1L2, RFX5, HAS3, C17orf58, NME6, ARHGAP18, ARMCX3, ARNT2, DGAT2, MED23, HNRNPR, TCP11L1, VDAC2, AKAP10, SLC39A8, PRDM11, NOXRED1, SNX27, LEO1, FBXO34, KCTD2, HAPLN3, ZMAT5, STIP1, GLRX2, MSANTD2, B3GALNT1, DHRS13, GLG1, TNPO3, SLC25A43, PARP9, DOP1A, MIF, INTS11, HLA-F, TASL, C4orf33, CMTR1, STAG1, TEX9, DDX24, C6orf136, SUMF1, SLC45A4, RNF38, SERPINB1, PIGV, LYSET, NEDD8, IPO13, SLC39A10, BCKDHA, SERPING1, GBP4, FAM227B, VAT1, SUSD1, LIMD2, SSR1, CXCR4, KPNA6, TOR1B, TRABD, GOT1, CTSO, ST18, TAF2, STAMBP, SINHCAF, CAPS2, MKNK2, PDCL3, LAMTOR1, PREP, AIMP1, MAD1L1, GPKOW, HSF2BP, PTPDC1, RCSD1, INSM1, HNMT, WDR5B, VWA5A, ATP5MJ, ZNF219, SNTA1, RIOX2, ZNF630, APOBEC3D, MRPL43, ATXN7L1, FAM43A, PBDC1, TRIB3, AREL1, ZNF813, ZER1, BPNT1, GHRL, NELFE, NAV1, KIF21A, CD163, F2, CLP1, CACNA1A, ANKLE1, PQBP1, TPD52L2, TTC39A, MADCAM1, PPIL4, TMEM41B, GARS1, RBPMS, HDLBP, MOCS2, PHTF1, TRAK2, BICD1, SIX5, TM6SF1, DPH1, SLC35A5, D2HGDH, ADD1, TCF20, ZNF564, ATP5F1B, TMEM140, QSER1, ZNF844, HLA-DPB1, SRSF6, ARHGAP9, CLU, RPGRIP1, SLC16A7, PDSS2, DCDC1, ZNF701, MAPK7, LRRC37A3, ARID1B, YPEL3, RAPSN, NSFL1C, TNC, OAS3, TFDP2, RP2, USP18, SEMA3A, DDX27, SCG3, RBM17, RIGI, FAM156B, CEP63, ITGB1BP1, CHFR, PHACTR4, ZNF709, RAB11B, HSPA14, FLYWCH1, PLPP6, GMPPA, ZNF572, EIF6, SP100, RTL6, MCRIP1, KCTD20, PLEKHB1, PEX1, EZH2, MANBA, CRYBG1, ZNF362, CYP7B1, BAIAP2, TRIM68, ZNF525, TBC1D8, SLC25A23, PCED1A, FCAMR, HSF1, EIF4A1, SLC25A28, RABEP1, CDR2L, UNC5A, MT1A, DNAJB1, RDH11, PRMT2, UTP18, USP13, SPTB, NOL7, MYOM1, SRI, SETD7, AP3S1, BOC, RNF169, NDUFA5, MGST1, SETD2, TACSTD2, CYP19A1, PRRC1, DDX60L, ARSB, CD33, APMAP, SULT1C2, B4GALT4, LY6E, AARS2, TMEM54, ZFAND4, GBP2, NDUFA8, CCL19, FPGS, RBM23, ZNF677, GEMIN8, IFT57, PLEKHA7, MAP10, FKBP4, ADPRM, IRF8, TFDP1, CCDC157, ZFP36, MSRA, ERBB2, PDZD7, PPP2R1A, CP, PLEK2, APIP, MRPL51, RBL2, EXOC5, VPS50, TAFA2, IFIT5, TMEM171, MT1G, BCL2L13, ZNF749, RSBN1, B3GLCT, SNX20, VPS37B, GYPC, MAML2, TMEM185B, THNSL2, TMED9, SP4, THBS3, PRKCA, PARD3, HOOK2, ZSCAN5A, LHX6, RPRD2, TMTC3, SLCO2B1, ATP6V0D1, SLC30A1, RNF144A, IDNK, FBN1, TUBB4A, TCF4, BRD7, ABITRAM, IFI27, PRKCSH, ZDHHC19, RPS9, AMACR, HRH2, ZNF792, CD46, MYG1, PCTP, CCDC134, POLK, MTUS1, HK3, NDUFS8, PHOSPHO2, MLLT1, SEC11C, TPRG1L, KATNA1, SLC25A26, NOAZFP, SAXO6, TIMM10B, NPW, PGLS, NES, PCNX3, ESRRA, CHD3, TCTN2, MED26, TUBA4A, GTF2IRD2B, PLA2G6, HCST, TMEM94, DNMT3A, DHX58, PSMB6, CBLL1, ZNF234, NT5DC2, SH3BGRL3, RAB29, CLDN1, TNFRSF1A, SHARPIN, LBP, HIC2, MPHOSPH8, INPP1, RAD21, EIF3H, COQ8B, TNFRSF1B, HCCS, HDAC7, SEPHS1, ANGEL2, MTHFR, LONP1, TARDBP, UNC5CL, C1QL2, CNOT2, NBPF20, COLEC12, SENP5, ZNF283, THRB, RSL24D1, RNF130, DIRAS1, BCO2, DYSF, DZIP1L, STIM1, SENP1, PHF12, ADCY3, TLN2, HSDL1, PRXL2A, NXPE3, AZIN2, LAIR2, TMEM64, MOXD1, FAM50A, INVS, TRAF6, TMEM117, IFIT1B, RAE1, GOLIM4, SFR1, TMF1, CR1L, IFITM3, GLUL, PDLIM2, MTG1, OLFM1, NINJ2, DZIP3, ZNF322, TMTC2, EHD4, MYLIP, TARBP1, RASAL3, VPS52, ITGA11, SELENON, DAD1, TIAM1, ZFAND2B, ORAI3, RPS19BP1, CCNH, TMCC1, SYTL2, RASSF2, VHL, TBL1XR1, OSBPL9, ROMO1, LETM2, SHFL, KAT7, PIGB, CRY2, CEP170B, ZBTB7C, IP6K2, PIWIL4, SH2D4A, ZGLP1, RINL, DCAF8L1, SELPLG, ECHDC1, C6orf89, RAB21, SH2D3C, CMPK1, POLR3D, TOM1L2, CHSY1, ORC2, ARHGAP12, PTP4A3, NXN, CDC14A, MAN2B2, IST1, APBB1IP, PPARG, FYB1, LYSMD1, RTN4R, MFSD1, AKR1E2, EXTL2, RASL10A, SLC66A1, EIF4A2, MIA3, CXorf65, PRR12, COX4I1, SEPSECS, LPCAT3, FAM222B, MAP3K20, SNX18, IFI44, TIFA, TJP2, IFNGR1, RETREG1, ZNF664, TBC1D10B, SPATA33, GPSM1, RNF220, FBXL3, LARP7, AMD1, ARRDC5, ZDHHC20, ZNF142, CHCHD2, FHL1, SPTLC1, HLA-A, POP1, ZNF649, ZMAT1, GPHN, LPIN1, PEX10, UBE2E1, NECAP2, USP35, PPP2R1B, MYH7B, TAPBP, ZNF302, GPER1, PDCD1LG2, UBL7, PTTG1IP, TRAPPC10, TRIM27, SMARCD1, GSG1, TTC1, IARS2, AHNAK, UGGT1, NICOL1, PLEKHG4, SLC35D4, NAA25, MAPK11, PIF1, ELF2, IL18R1, APCDD1, DAPK2, SLC26A6, MYCBPAP, MOV10, ATP6V1C2, HIPK1, TIPARP, NIPAL2, CHDH, COPZ1, HERC6, LRRC57, SELENOI, KLHL20, TPD52, ST6GALNAC4, SLC41A1, TIAM2, SEC61A1, TUBD1, GLIPR1, CPT2, CLPTM1L, ACP2, CDK5, ZNF396, THAP12, ASCC1, DLGAP2, UBE2V1, ARL11, TAF1D, MRGBP, BRD8, ZBTB39, DLAT, OAS1, SPR, CARD16, WDR25, PRRC2C, SRRT, SGK1, AHNAK2, ATP1A1, OTUB2, NFE2L1, CUL1, OASL, HLA-B, HNRNPM, MYSM1, RNF213, CETN2, KDM3B, SPRYD3, SPNS3, MORN2, ANO9, LEMD2, MAPK8IP1, GPAT2, FOXC1, COX6A1, FAM117A, BECN1, FOXK1, LGALS12, SLC49A3, SEMA4A, MID1IP1, COX6C, RGCC, ING4, PPP1R14C, TGFBI, PSMA7, TMED2, LPCAT1, SLC71A1, UNC13B, FRS3, KLHL22, SACS, TMPO, ZNF76, DCAF15, TAX1BP3, SPART, KIAA1671, ZNF550, FHIT, ACTR3B, PCSK6, ACSF3, SAR1A, UVSSA, GSDME, ITGAL, CARF, FOXN2, VAV1, ZNF621, CRYGS, DUSP10, TMEM184C, DDAH1, SP140L, PSMD13, GTF2IRD2, EPSTI1, CALCRL, RASA1, SLC22A5, CSPG4, TPRA1, MTERF2, USP33, SNUPN, CLMN, ZNF41, CNRIP1, HDAC6, DTX1, SPNS1, BICRAL, DENND5B, LTA, CFAP410, SLC25A13, CCT8, DNHD1, STT3A, MATK, JMJD7-PLA2G4B, ZNF774, HLA-C, WAPL, HEATR6, HPCAL1, CBX7, HR, TEX10, ETFBKMT, ZNF256, EXOSC4, C7orf25, KCNJ2, BBS5, TMEM134, COPS7A, ZNF589, ROBO1, TXNDC17, CEBPG, KLHDC7B, SLC29A4, IL6R, ELOB, CIRBP, GPR42, LY75, ZC3H8, IL27RA, PATL1, CDAN1, HSPA5, GIPC1, REEP1, SLC22A23, UQCRC1, PCIF1, PI4KB, DAZAP1, EMC9, MTCL1, APOL3, AIM2, CRLF3, FABP3, WHAMM, SNAI3, TALDO1, ERP27, ETV7, SLC24A4, FLOT2, ADAM28, EIF3I, GALC, APC2, WAS, HOXB6, KCNMB4, SCRN1, ZNF527, B2M, KLF10, CHCHD5, TMEM183A, AP2S1, SNW1, PPM1J, TKT, THUMPD2, SELENOH, NEO1, ATXN7L3B, SEC61B, RTP4, VPS33B, KIFBP, ABHD2, NARS1, MTNAP1, FEM1C, ZKSCAN7, TAP2, PXN, TEX261, ARSD, COPZ2, MARCHF7, TSPAN18, TICAM2, GOLGA7B, GNAS, CTNND1, RRP1, NSD1, RIPK1, ZW10, ZNF615, TNFSF10, FJX1, SZT2, SLC25A17, DVL1, GNMT, MAPKBP1, TBC1D12, NT5C3B, PEX2, LNPEP, BMP2K, ARHGAP10, GATAD1, MKKS, JMJD1C, GBP7, SF3A1, GCFC2, SAA1, SIRT1, C1QTNF9B, ANKHD1, SEPTIN3, RABIF, ZNF573, RBMS2, EDRF1, NT5C2, COQ9, GPI, DCTN4, FAM168B, TSTD2, ABHD18, SH3YL1, GOLGA1, CEP15, H2AJ, CR1, DHX33, STX16, TEP1

Column: srep16882-s3.xls-Fig3_Yers-Salm-name
Caption: Supplementary Table S4
Genes (1672): MATK, PARVG, RPGRIP1, SLC71A1, GTSF1, FYB1, ATP5MK, SNX2, HEATR4, TMEM131, TMF1, RELL2, MDK, CWF19L2, FBXO34, RASL10A, HSPA5, IFI44L, ATP6V0D1, THBS3, CARD11, SIRT1, METTL14, TTF1, MSN, TAF1D, LRIG2, SEMA3A, BICRAL, ZNF627, SLCO2B1, ST13, IFIT3, HPSE, PRPSAP2, SNX20, ZW10, NSA2, IFI44, NFATC2IP, ZFAND4, MYLIP, ADAR, COPE, ZBTB48, SLC22A5, RILPL1, IST1, HMGXB4, KRABD2, STAMBP, PARP8, C17orf58, CEP63, MTCL3, DNAI4, NINJ2, TUSC2, DIABLO, POP1, CCDC157, RIPK1, HEATR6, SERPING1, NIPAL3, FAM156B, STARD13, HSPA4, COPZ1, TCF4, TRIM27, NCK1, AKR7A3, NDUFA3, IBSP, SLC16A7, PBDC1, COASY, STT3A, TRIM68, DNAH14, SLC66A2, HFE, RPS19BP1, KLHL22, TRAPPC10, CCNH, RALGAPA2, TRABD, GRAMD2B, QSER1, B3GAT2, PGLS, CPSF4, TOM1L2, PTCHD4, SGTA, TMPRSS13, TBPL1, RRP1, TSNARE1, MX2, EAPP, FAM120A, LTA, SMG8, CLEC10A, RAD21, ODF2L, STRBP, TATDN3, DDX3X, MT1F, ZNF776, TLN2, CSPG4, EXOC5, ATXN7L1, APIP, RANBP10, VTI1B, MOV10, BRD1, HR, DOP1A, THUMPD2, CCDC159, NCR3LG1, DAZAP1, RND1, ZNF844, HNRNPM, UTP18, NHERF1, SYTL2, KCNK6, DRAP1, RNF220, SIGLEC1, INTS14, RASAL1, RGCC, PLEKHG4, BCL2L11, ZNF677, SAR1A, SH2D3C, FJX1, USP33, INVS, UNC13B, HLA-DPB1, RRM2B, PHACTR4, ARMC7, CR1, C5orf22, PM20D2, NT5C3B, ZNF550, KAT7, CD99L2, BATF2, SLC6A16, KDM4A, SACS, ZNF763, MCRIP1, PRXL2A, TRIM44, HAS3, GIPC1, ANKRD44, ASTL, DCTN4, DIPK1A, SCRN1, WWTR1, OTOF, VSIG10L, MRPL51, GOLIM4, DNAJB1, CAPNS1, SIGLEC10, EIF2AK2, ABCD3, CDC42SE2, SPIN3, CALCRL, APBB1IP, DNHD1, SMARCC2, KIF1C, PPIB, SPN, RNASEH1, ALMS1, PCED1A, DVL1, GPER1, VPS50, ZNF124, APMAP, ZNF589, PROSER3, HOOK2, COQ7, BECN1, SLC29A4, PLEKHF1, NFE2L3, TSR1, BRF2, PPM1J, ATXN7L3B, PPFIA4, ATP6AP2, LRRC59, D2HGDH, SP3, TMED2, SINHCAF, ZNF805, PIP5K1B, ZNF615, PPP1R37, PAIP2B, PAQR5, MT1A, ARSA, CARF, TRADD, GRIN2D, SCAMP3, RNF144A, ATPSCKMT, ZNF621, TNC, IGF2BP1, TNK2, SLC75A1, DCTN3, MAML1, LST1, SIAH2, HLA-F, BCKDHA, TBC1D12, TSC1, CHDH, IGFBP7, UQCRC2, ST18, NEK9, S1PR4, KTI12, TMTC3, MANF, ALDOC, NOL7, CLU, IGBP1, ZNF45, CD46, TEX9, CTSO, LONRF3, PRR12, ING4, SH3BGRL3, CBFA2T2, ZNF792, FEM1B, SLC25A17, ZFYVE26, RNF169, NEDD8, CENPC, TGFB1, KYAT3, RAB11B, PRRC1, ZCCHC8, WAPL, IRF6, BRAP, NARS1, TRAK2, H2AJ, OLFM1, COX10, WDR43, TOMM7, TMEM117, TEP1, NDST2, IPO13, KRT10, AP5M1, MLF1, TFDP1, RNASEH2C, ZNF490, TMTC2, UVSSA, PTPRU, CACNA1A, ADAM28, GRPEL2, PTGS1, SAP30, ACOT11, DNMT3A, NMI, MGAT4B, RADX, FLOT1, PRRC2C, MAN2B2, APC2, ZNF283, ARAP2, RALY, CCL19, C6orf136, SPATA33, ARHGEF9, PRDM11, KHDRBS3, MFF, GSDME, CAPRIN2, CYP7B1, PCNX3, TPD52L2, ALDH4A1, MYSM1, ARHGAP19, DUSP10, KIF21A, OSBPL10, ADAM23, ZNF333, MPPE1, PPP1R13L, INPP5B, RP2, TSPO, ORC2, VPS54, SF3A1, GPSM1, MAPK7, HSPA14, SLC25A33, COQ8B, DNAJA1, FRS3, ESRRA, ARMH1, SEPTIN6, WDR97, PQBP1, ZNF774, OSBPL9, FOXK1, ZSCAN9, UBE2E1, BBX, GBP2, SCO2, TWF2, ZNF709, TSSC4, MAPK8IP1, TMEM144, CLDN1, ZNF564, CTHRC1, CCL18, F2, ZNF701, FOXC1, SMDT1, SNW1, CNTRL, STAT5B, TMEM70, DCAKD, AP2S1, FAS, FBXO48, TAF1A, TMEM181, SENP5, TRIT1, ANGEL2, KLHL20, FAIM2, TUBA4A, ADCY3, CARD16, MTUS1, NBPF20, FLOT2, CLK4, CD47, GMPPA, SLC12A2, SMURF2, PODXL, CNEP1R1, BAG1, EXTL2, TIFA, ARHGAP9, TSPYL1, DHRS13, ANXA7, DHCR24, ADPRM, ABHD18, JAK2, RXRA, MARCHF7, DHRS11, B3GALNT1, POGZ, GLG1, PTTG1IP, AP3S1, SUSD1, LRRC37B, NICOL1, SLC66A1, MARCHF1, MCTS1, PIGV, ZNF182, ZMAT5, C1QTNF9B, SCNM1, VBP1, EPSTI1, SNF8, LRRC8D, GBP7, RPRD2, FBH1, LRRC41, TBCC, RIGI, ECHDC1, HEATR1, ROMO1, CTC1, PTDSS2, KLHL12, DYNLRB1, NME6, JMJD7-PLA2G4B, LRRC58, COX6C, IFNGR1, LTA4H, AGPAT1, SULT1C2, ARPC4, DAGLA, ANKRD13A, ARID1B, PRKCSH, POMP, TMEM121B, OSBP, KDM3B, BCO2, STX16, DNAJC16, MINDY4, SLC24A4, PARP10, LRRC57, LPIN3, CDC123, ZNF234, TSSK6, GBP3, APLF, ZNF527, TARBP1, TIMM10B, RBM22, CLN3, NUP188, TMCC1, GLRA1, SLFN12, PGF, GOT1, RASSF4, BMP2K, ITGA11, LYRM9, RASA1, MTERF2, SRRT, FAM168B, DRAM2, KCTD1, MYH7B, WDR86, XAF1, ERGIC1, MOXD1, HDAC6, ARHGDIB, KLF10, CMPK1, ZNF525, KAT6A, TTC39A, ZNF749, TTC5, HARS2, MLLT1, TMEM185A, LBP, TNFRSF1B, IL18, ADAM12, DAB2, SCRN3, F11R, FUT4, APAF1, FABP3, LARP4B, LEO1, RUNDC3A, FLYWCH1, KIAA0319L, NT5DC2, HERC5, HLA-DOA, ROM1, RAB12, DSTN, SLC25A13, SENP7, TFDP2, RASAL3, TPRA1, CALHM6, PCDHGB7, GOLGA1, TAPBP, WDR7, CSNK2B, ENOSF1, ZBTB7C, SNX27, SPR, CNOT2, CPEB3, ZNF397, CAPS2, CYB561D2, SDHAF4, CPT2, GTF2IRD2, LAMC2, MTCL1, TMEM183A, METTL25B, RBM42, ARMCX3, RETSAT, H2AC8, MARCHF2, TNFRSF1A, FAT2, MAP3K20, TM6SF1, RTN4R, RBPMS, GHRL, IFITM3, CNTNAP1, GRK4, DDX52, ZSCAN22, TBC1D8, EXOSC4, INPP1, RETREG3, SLC35D2, ACP2, QRICH1, TIAM2, SLC39A10, PTBP1, ADIPOR2, HSH2D, RRAGD, CCDC50, WNK1, SWAP70, STIM1, FAM222B, SP140L, CEPT1, APOBEC3D, PRICKLE3, GPHN, PDK4, PRDM4, SELENOI, SLC35D4, SLC39A8, ZNF256, ZNF217, NPW, SPP1, LEMD2, IFIT5, RPL41, AMACR, CCDC183, PREP, ABCA10, FAM43A, CRY2, POLK, TRMT44, CGNL1, ITGAM, IDNK, SGK1, MRPL43, RTKN2, ZSCAN5A, PDZD7, KRIT1, UAP1, MIF, ANKLE1, ZDHHC9, KLHDC7B, SELENON, STIP1, ZNF573, GPI, TMEM208, GOPC, DHX33, ZDHHC13, SLC25A23, RAB21, CHD3, SUMF1, ZNF668, DUSP11, LARP1B, CUL9, COX6A1, GTF2IRD2B, CXCL9, PHTF1, TSLIG3B, DGAT2, POLR3D, NBPF3, SLC25A11, DOK2, SETD2, SPRN, DENND5B, CCDC146, NAV1, INTS11, MFSD1, TTC31, VWA5A, SMN1, ETFBKMT, USP54, SELENOW, SLC25A43, REEP1, ZKSCAN2, PC, PSMA7, TOMM70, CDR2L, FAM117A, MCC, EBF4, TES, FGFRL1, ZNF813, SAXO6, CFAP410, CBX7, C4orf33, MAST4, COLEC12, ERP27, NFE2L1, MAPK1IP1L, ENO4, POC1B-GALNT4, NHLRC2, PSMD13, ORAI3, DOP1B, FHOD1, TACSTD2, NR2F6, ZNF664, RABEP1, YEATS2, CALML4, EIF4G3, RNPEP, PPP2R1A, AIMP1, VCPKMT, DAZAP2, SLC49A3, LPCAT1, SHFL, KCNQ3, DNAI3, BPNT1, SLC18A2, REEP5, ZBTB25, ITGB1BP1, ABCA3, DYRK2, RBM17, NMNAT2, SNAI3, RSL24D1, ZNF503, ZDHHC19, SFR1, OTOA, ACSS2, CLDN15, MTFR1L, ACBD5, MYDGF, KLHL27, SLC35F5, POPDC2, MED26, DTX3L, NUDT3, HSD17B11, RBM43, TXNDC17, PIGB, EMC9, SLC39A7, SEC11C, CRELD2, HLA-G, NMD3, SH2D4A, LRRC37A3, FAM3A, MID1IP1, VPS26C, MKNK2, FAM47E-STBD1, PLAC8, DDI2, ADSS1, HSCB, ATP5PD, ZFP36L2, TNFSF10, CLK2, TMCO6, RASGRP3, RAB11FIP4, C2CD3, SENP1, GPR65, JRKL, RINL, CENPT, ZNF630, SERPINB1, IFITM1, HNMT, TAP2, FCAMR, SLC26A6, MRTFA, TPRG1L, ZNF236, UFSP2, CTNNAL1, ABHD3, AKR1E2, CHTF8, ZFAND2B, ZNF142, RAE1, ATG101, CMTR1, NIM1K, ZFYVE28, VPS25, M6PR, OAS3, PDPK1, PTPDC1, AKAP10, MRGBP, IL18R1, DAD1, ACVR1, TASL, SMG1, GNAS, TMEM258, MKKS, MAML2, NDUFA5, ZNF219, SPART, KIF26A, HPGDS, ARSB, CARD8, CARD19, SMARCD1, PATL1, CLP1, IGFLR1, TRIM66, DDAH1, MICB, TNPO3, UQCRC1, ABCG2, CR1L, BAG5, CDK5, CMTM8, SLC35E4, FLVCR1, PARD3, NBPF9, COPZ2, COL5A3, RPF1, CMTM3, IP6K2, GZMB, SELPLG, SLC22A23, RDH11, ZBTB11, CSAD, TCTN2, HDAC7, GEMIN8, HSPA8, DEDD, HPCAL1, TIAM1, TRPM7, CD151, SEPTIN9, PACSIN2, SEPSECS, IL6R, CEBPG, PPP2R3C, LAIR2, MTFR1, IFT57, IL27, TAP1, DTX1, LGALS12, GLRX2, FPGS, SEPHS1, PEX10, ZNF491, TNFSF14, HRH2, TMEM170B, PSMB6, FAM156A, RPL10L, CNPY2, NOXRED1, RANGRF, C1QL2, SMAD1, ITGAL, VEZT, IRF8, DIRAS1, HAPLN3, GALC, TMEM184C, TMEM134, CEP19, TAF2, NXT2, NXN, CD300LB, PIWIL4, ZMAT1, ALDH1L2, CDK5R1, HLA-C, ERBB2, WHAMM, KCTD2, CD101, SLC25A28, NANS, IL27RA, THNSL2, SP4, SPNS3, DDX60, LDLRAD3, SIN3A, WBP11, OTUB2, ZNF19, RASSF2, ZMYND10, VEZF1, ETV7, ADO, PTRHD1, PGM2, HIC2, MAPKAPK3, EZH1, SZT2, EIF6, CDC73, HLA-A, CP, LPCAT3, PLEKHA7, HACE1, VDAC2, PXN, SCAPER, LY6E, ZNF223, PTP4A2, TMEM171, ARL11, DCDC1, PAM, HERC6, NME8, GSN, FOXN2, B3GLCT, EPN1, KPNA6, VAV1, TTC1, ATP5F1B, RARS1, CCND2, NEO1, SNTB2, ZNF362, TMEM140, DNAJC5B, TEX10, BRD8, GBP4, DLGAP3, TRMT13, SRSF6, TARDBP, ST6GALNAC4, PLEKHA5, MPEG1, SCG3, TEX30, WAS, ORAI1, NFYB, NES, SPTB, BASP1, ARHGEF1, CDK12, ZBTB49, S100A1, C7orf25, ZNF76, PTP4A3, PHF12, MOCS2, ZNF146, GLUL, SCIMP, NECAP2, SSR4, PRR13, GAPVD1, CD33, TALDO1, MESP1, ZFX, TMEM64, MIA3, TGFBI, EIF3I, LYRM2, VAT1, KCTD20, SSH1, DZIP3, DAPK2, TMEM185B, SAP130, ABHD17C, TMEM52B, RSBN1, PPARGC1B, COG1, NENF, IFI27, MTG1, IARS2, TMEM128, PRKCA, HSF1, FBP1, COPS8, EDRF1, GATAD1, ZNF768, SEC61A1, NDUFS5, CD276, AKAP7, BAIAP2, HSDL1, ACSF3, BCL2L13, CNTROB, CASP3, ZNF649, VPS11, PIF1, ADAMTS13, IL7, XPNPEP2, GBA1, ABHD2, ZBTB39, RAB4A, NDUFA11, FHL1, GON7, NKRF, SLC35E2B, SLC7A1, WDR44, CDK11A, HDLBP, DLGAP2, ADORA2B, MRPS24, NSD3, ADD3, GOLGA7B, CETN2, LPIN1, ANXA2, FGD3, CALU, PDCL3, CHKA, ISY1, SETD7, BTBD1, OCRL, TMEM237, PCTP, SH3YL1, LZTFL1, ARHGAP12, CTNND1, VILL, PTPN14, COX8A, ASIC3, MAPKBP1, LSP1, MAP10, BOC, SPTLC1, ZBTB2, SSR1, ADAM19, NELFE, FASTKD2, CRLF3, EIF3H, HERPUD1, BRI3, CACNB3, MTNAP1, SEC24B, LIPG, SAXO4, TMEM41B, PPFIA3, LHX6, CFAP251, ATP5MJ, IGF1R, SERF2, MSRA, MAGED1, POLR2J, MARCKS, WDR25, MAD1L1, TAFA2, KIR2DL4, UBE2V1, PCSK6, PLEKHB1, RNF213, HLA-B, POM121C, PLEK2, ZNF322, SETDB1, ZBTB5, BCAP31, FBXL12, NHERF2, HLA-E, RTP4, ARHGDIA, H4C12, ZNF502, USP28, FBXO45, FAM20B, RIOX2, TKT, ZNF41, ZSCAN32, MRPL52, DCLRE1B, ATP5MG, PARP12, SLC35A5, RNF38, SEMA4A, SNTA1, PSPN, DDX60L, ARAF, OPN1SW, MTHFR, INKA2, MYG1, SPAG1, ACOT13, ANO9, SLC26A4, MTIF2, STUM, DPH1, NUDT16L1, VPS52, ZNHIT1, CCDC40, LETM2, DZIP1L, SLC8A1, CEMIP2, CXCR4, PI4KB, HIBADH, OXLD1, ALDH3A2, SYDE1, ZNF302, HSDL2, CORO7, MAP3K9, ARSD, RUNX2, RAD54L2, CIRBP, RNF31, WDR5B, RTL6, UNC5CL, DHX30, GALE, A2M, EIF4EBP3, MADCAM1, DNAJC27, B3GNT5, ACE, ESYT1, LAMTOR1, TTC23, NOXA1, IFT22, MCRIP2, ZNF442, SELENOH, SLC16A13, BRICD5, BORCS6, FXYD5, CRYGS, YWHAQ, ITGA6, LONP1, MSANTD2, TRMT5, AASDH, KCNJ10, SEPTIN3, CYB5R2, PCIF1, DEXI, NSFL1C, FKTN, ARHGAP10, RCSD1, PHOSPHO2, BEX3, ATP6V1F, PDIA6, USP13, DAPP1, CHCHD2, SYNJ2, SON, APCDD1, CNP, SLC45A4, MIA2, PPFIA2, CNIH3, RFX1, LAMTOR2, TPD52, CHMP4B, CUL1, NDUFA8, COPS7A, PLA2G4C, YIPF2, ZNF350, PSTPIP1, KIAA1671, IFI6, NEGR1, RFX5, DYNLT2B, CBLL1, NAA25, HK3, VAC14, SMCO4, FEM1C, SP100, DFFA, NUP62, ASCC1, CEBPZ, ABCC2, ZFP36, RPS9, VPS37B, SLC41A1, HCCS, RABIF, GYPC, ATP11C, CD1C, ZNF575, RBM23, PIGO, IER3IP1, HDGF, DLAT, ZNF396, LMNTD2, MAGI3, MANBA, SLC7A7, ALG14, RNPC3, ABL1, IFNAR2, DENR, NDUFB6, TRIB3, GPKOW, FBXO10, CD1E, METTL13, TMED9, EXOSC3, TJP2, EIF4A2, DNAAF9, PHF11, TICAM2, CCDC134, TXNL4B, EVL, ARHGEF6, PBLD, MAPK11, PDLIM2, DHX58, RNF115, NUB1, ATP6V0A1, MT1G, EHD4, LNPEP, ZNF524, INSM1, LTV1, APOL3, C3orf80, L3MBTL3, METAP2, INTS6L, ZNF563, PLEKHB2, TRAF3IP3, DENND1A, HIPK1, MLXIP, SLC30A1, EIF4A1, C2orf68, YPEL3, SF3B1, BBS2, GPR42, NBPF8, ARRDC5, RNF207, FKBP4, LYNX1, INSYN2A, PRKAR2A, DCBLD1, BBS5, GOLGA4, SHARPIN, ADAMDEC1, ZC3H8, TBL1XR1, MITD1, UQCRFS1, BBLN, AHNAK, DBT, RBMS2, USP18, GPAT2, SPRYD3, ACTR3B, PML, DDX27, CDC42EP3, SAMD10, DNAJC7, BRCA2, GRB2, CEP170B, POLR2F, SUPT20H, DYSF, FASTKD1, ALG12, RUFY3, ZNF611, AREL1, TEX261, CCT8, TTC9C, KCNJ11, SLC25A46, GLIPR1, GNMT, NXPE3, CLPTM1L, ZNF572, COQ9, ERGIC2, S100A6, SPATA2, SEC61B, SMYD4, ANXA3, NBPF12, ZNF772, ELF2, VPS33B, SHISA5, PRKAB1, SNUPN, PPP1R14C, CNRIP1, TLR8, MYOM1, ALKBH7, KLHL11, IBA57, NOAZFP, RNF130, MPHOSPH10, FBXL18, C6orf89, MR1, ACSM4, UBA52, ACP5, SAA1, HSF2BP, ARNT2, TRAF6, SPNS1, SLC38A6, RAPSN, TP53BP1, KCTD15, NUAK2, ZNF20, ZNF200, TUBB4A, CRK, CDC14A, KIFBP, PPARG, UBL7, PRMT2, VHL, HNRNPR, ADD1, PLEKHH3, MYO18A, FMO4, THRB, SLC26A9, TMEM54, LIMD2, COX4I1, TCF20, AMD1, TAX1BP3, JMJD1C, ZNF566, HOXB6, RHOA, SLC25A26, MRPL50, TMPO, NSD1, UGGT1, FAM120AOS, FOXJ2, TIPARP, HADHA, PRKAB2, KCNMB4, THAP12, DCUN1D4, HTRA2, RAB29, STAT2, ATP6V1C2, GGNBP2, BRMS1L, CD109, DCAF8L1, THOP1, CXorf65, PPP1R21, STAG1, MCM3AP, B4GALT4, TIMM23B, CLDND2, RBL2, EIF4G1, EZH2, C4orf36, SFPQ, DDB1, ARHGEF10L, FBXO44, CCDC112, SPRY2, MGST1, PARP9, TTC17, TFIP11, DDX24, PEX2, ZZZ3, CCDC142, NDUFS8, FHIT, CMPK2, ZC3H15, FAM227B, GADD45B, KREMEN2, TSTD2, PRAG1, HSP90AA1, PEX1, MARCHF5, ZGLP1, RYR3, ZNF484, RBBP9, PPP2R1B, SNX18, RETREG1, ANKS1A, ARHGAP18, SIGLEC5, TAFA3, ATP1A1, MYCBPAP, ACTN4, OAS1, HCST, PDCD1LG2, PARP14, CYP19A1, SMARCA5, INTS13, RABGGTB, ANKHD1, ZDHHC20, EMC7, POFUT1, ZBTB8A, CLMN, CDIP1, ELOVL3, AARS2, ALS2, CD163, NAT9, HOMEZ, PLPP6, CEP15, RBM15, TCP11L1, TSPAN18, FAM50A, CEP192, OASL, ILKAP, KATNA1, DCAF15, USP35, GCFC2, KCTD9, IFIT1B, TAF15, ROBO1, DENND10, BRD7, ZNF696, BCL2L14, ZSWIM3, MAPK13, TUBD1, SRI, USP40, CHCHD5, MED23, SERINC4, NT5C2, RDH5, NIPAL2, ANKZF1, MORN2, TMEM63A, KCNJ6, BSG, NBPF14, WFDC2, CDAN1, RDH10, CHFR, YIPF1, ZNF784, SLC4A11, B2M, COL16A1, UNC5A, PLA2G6, CHSY1, SNAPC3, PPIL4, ZKSCAN7, JAM2, MPHOSPH8, LY75, BICD1, UNC5C, GSG1, ABITRAM, FBN1, TMEM94, KIF27, DCUN1D5, ZER1, EIF3J, AHNAK2, NRSN2, TIMM17A, TOR1B, LARP7, LYSMD1, FBXL3, TMEM260, NAT14, ZG16B, NAPRT, SAP30BP, LYSET, KCNJ2, OSGIN1, AIM2, NBPF15, ELOB, UBE2V2, SIX5, STT3B, PRR14L, PDSS2, PBXIP1, TBC1D10B, UBA3
